Paper: PMC6487024
Source: Rummagene, which extracts columns of genes from supplementary tables. Genes are given as human symbols even where the study used another organism, and not in the table's order.

Column: 13148_2019_658_MOESM2_ESM.xlsx-S3-ADNP-1_DMRs-Unnamed_11
Caption: matched controls identified 5987 differentially methylated probes—most were hypomethylated in the patients (Additional file **2**)  Table S1. CpG sites differentially methylated between ADNP-1 and controls. Table S2. CpG sites differentially methylated between ADNP-2 and controls. Table S3. Differentially methylated regions in ADNP-1. Table S4. Differentially methylated regions in ADNP-2. Table S5. Gene ontology (GO) terms in ADNP-1 (green: FDR < 0.01). Table S6. Gene ontology (GO) terms in ADNP-2. Table S7. Gene ontology (GO) terms in ADNP-1 and ADNP-2. Table S8. Pathways enriched in ADNP-1 episignature. Table S9. Pathways enriched in ADNP-1 and ADNP-2 episignatures. Table S10. EpiMods of DNA methylation protein-protein interactions in ADNP-1. Table S11. EpiMods of DNA methylation protein-protein interactions in ADNP-2. Table S12. Details of the SVM classifier. Table S13 Scores generated for various blood cells. (XLSX 910 kb)
Genes (142): A1BG, ABCA13, ADAMTS7, ADARB2, ADCY2, ANKRD53, ANKRD62, ANO2, ARHGEF10, ATP10A, BCL11B, BFSP2, CACNG7, CCDC152, CCNP, CD48, CDHR1, CELSR1, CES3, CHD5, CHRM1, CRISP2, CRTAC1, CSMD2, CTC1, DAPL1, DEFB123, DENND2B, DNAJB6, DNMT3B, DOCK2, DPEP1, DPEP3, DPP6, DUSP29, EBF4, ENPP6, EPB42, ESRRG, FBXL18, FGF7, GABRB3, GDF15, GGT5, GNA14, GRIK4, GRM1, HCN2, HEY2, HSPA12A, HSPA12B, HTR4, IGF2BP1, IGSF9, IGSF9B, KASH5, KIF25, KIF7, KLK15, KRT12, LAMB2, LRP1, LTBP3, MAGI1, MAN2B1, MAST1, MAST4, MBTPS1, MGST1, MS4A15, MX2, MYH7B, MYRF, NKAIN1, NKAIN3, NLRP12, NOM1, NOS3, NRP2, NRXN1, NTM, NTN1, PACSIN1, PAK6, PARD3, PEX5L, PGBD5, PIK3R6, PLAGL1, PLXNA1, PRAME, PRDM1, PRKAG2, PRMT2, PRR23C, PRSS21, PRSS50, PRX, PSMB2, PXDNL, RAB31, RAB40C, RAB7A, REX1BD, RGR, RGS14, RHOD, RIPOR2, SALL3, SAMD11, SERPINB6, SETD4, SH2B2, SIDT2, SLC35F3, SLC52A3, SLC7A8, SMIM24, SNAI3, SNRNP27, SPATS2, SPIDR, TBC1D16, TECPR1, TENM4, TFDP2, TMED10, TMEM225B, TMEM232, TMEM272, TPGS1, TRIM25, TRPM1, TRPM4, TRPV1, TSKS, VWA3B, WDR27, WNT6, WSCD2, ZIM2, ZNF423

Column: 13148_2019_658_MOESM2_ESM.xlsx-S4-ADNP-2_DMRs-Unnamed_11
Genes (38): ADGRD1, AHDC1, AMZ1, BMP4, CCDC116, CD48, CHRM1, CTU1, CXXC5, DNMT3B, DOCK2, FCHO1, GALNT7, H3C6, HOXB6, HSPA12B, IGF2BP1, MAFF, MAST4, MYO1F, MYRF, NBEAL2, NCAM2, PACSIN1, PLD3, PLXNB2, PNLDC1, PPFIA3, RBM26, RHOD, SLC38A10, SMIM24, TCHH, TRPM4, UNC5B, VWCE, WNK2, ZBTB46

Column: 13148_2019_658_MOESM2_ESM.xlsx-S10-Pr_intrc_ADNP-1-Unnamed_1
Genes (221): ADCYAP1, ADCYAP1R1, ADM, ADNP2, AGL, AGRP, AJUBA, AKAP12, AKAP3, AKAP5, ANPEP, APOB, APOH, ARHGAP32, ARHGEF19, ARL5A, ASIP, ATE1, AURKAIP1, BARD1, C2orf69, CBX1, CBX6, CBY2, CD101, CD200, CD200R1, CDC7, CEP135, CEP350, CHAF1A, CHD1, CHD5, CLEC1B, CNR1, CRH, CRHBP, CRHR1, CRHR2, CRIP1, CRLS1, CXCL1, CYP2C18, DAAM1, DBF4B, DNAJB6, DNTTIP2, DPPA2, DPPA4, DPYSL4, DTNA, DYRK2, EDN2, EMSY, ETV7, F10, F11, F12, F13A1, F13B, F3, F5, FAM50B, FAT1, FGB, FGF10, FGG, FMN1, FNBP1L, FOXA1, FXYD1, GAD2, GAST, H1-4, H1-5, H2AZ2, H2BC26, H2BC3, H3-4, HAT1, HCRT, HCRTR1, HCRTR2, HYAL2, IFNL3, IL10, IL10RA, IL10RB, IL12B, IL17A, IL17RA, IL19, IL20, IL20RA, IL20RB, IL22, IL22RA1, IL22RA2, IL23A, IL23R, IL24, IL6, IL6R, KCNK3, KCNK9, KLKB1, KPNA3, KPNA4, L3MBTL1, LAD1, LPA, LRP2, LUZP2, MAP1LC3A, MAPKAP1, MC1R, MC3R, MC4R, MC5R, MCM2, MCM3, MCM6, MME, MMP12, MMRN1, MST1R, MYCBPAP, MYH10, NAP1L4, NASP, NBEA, NBR1, NDUFV3, NHLRC1, NINL, NPFF, NPFFR1, NPFFR2, NPPA, NPPB, NPPC, NPR2, NPR3, NPY, NPY1R, NPY2R, NPY4R, NPY5R, ORC4, ORC5, PAM, PBXIP1, PF4, PIM1, PKP2, PLAT, PLPP1, POMC, PPFIBP1, PPY, PRDM15, PRDM2, PRKAB1, PRKAB2, PRKAG2, PRKAR2A, PROC, PROS1, PRR13, PTOV1, PTPN3, RAB32, RAD51B, RALGPS2, ROPN1B, RPS6KA5, SCT, SCTR, SDCBP2, SEMG1, SEMG2, SERPINA10, SERPINA5, SETD7, SFN, SH2D4A, SH3D19, SH3GL1, SH3GL3, SHMT1, SIRT7, SLBP, SLC1A2, SMARCA4, SNTG2, SRGN, SSB, SSH1, SYNM, TFPI, THBD, TJP2, TRPM6, TRPM7, TSPYL4, TUT4, UCN, UCN2, UCN3, ULK2, USP8, VIP, VIPR1, VIPR2, ZBED4, ZNF16, ZNF250, ZNF283, ZNF33A, ZNF33B, ZNF670

Column: 13148_2019_658_MOESM2_ESM.xlsx-S11-Pr_intrc_ADNP-2-Unnamed_1
Genes (14): AJUBA, ANPEP, ARHGAP32, AURKAIP1, KCNK3, KCNK9, LAD1, PKP2, PPFIBP1, PTOV1, PTPN3, RALGPS2, SFN, SLC1A2
